Source: Rummagene, which extracts columns of genes from supplementary tables. Genes are given as human symbols even where the study used another organism, and not in the table's order.

Genes (10): GAPDH, GCLC, GCLM, GPX4, GSS, NCOA4, NFE2L2, SLC11A2, SLC3A2, TFRC
Column: dddt-16-2981.nxml--Gene_Name
Caption: and conducted by using a real-time PCR system. The primer sequences are listed in **Table 1**  Primer Sequences for qPCR DetectionForwardSLCA11SLC3A2TFRCSLC11A2GCLMGCLCGSSNCOA4GPX4NFE2L2Hmox1GAPDH

Paper: PMC9464640
